Paper: PMC6441842 (part 2 of 3)
Gene lists read by software from the paper's tables and supplementary files (Rummagene). Names were converted to human gene symbols, whatever the organism studied; row order is not kept.

Column: NIHMS1523310-supplement-4.xlsx-Sheet1-Table_S4_List_of_tissue-specific_genes_for_each_of_the_HPA_tissues_Related_to_Figure_4; NIHMS1523310-supplement-4.xlsx-Sheet1-Unnamed_1
Caption: used to define the set of SP genes associated with each tissue (STAR Methods; **Table S4**)
Genes (58): ACVR1C, ADAMTS15, ADAMTS4, ADIPOQ, ANGPTL4, ANGPTL8, AOC2, BTNL9, C1QTNF1, C2orf66, CCL18, CCL19, CD248, CD300LG, CETP, CFD, CNTFR, CPM, CXCL3, FZD4, GABRE, GHR, GPIHBP1, IGFBP6, IL2RA, IL6, ITGA7, LBP, LEP, LILRA6, LILRB3, LPL, LYVE1, MMP19, MXRA8, MYOC, NMB, NPR1, PCOLCE2, PLAC9, PLXNA4, PRRT4, PTX3, RDH5, SAA1, SAA2, SCN4B, SEMA3G, SOD3, SPX, SRPX, THBS4, TIMP4, TMEM132C, TNFRSF4, TNN, VWF, WNT11

Column: NIHMS1523310-supplement-4.xlsx-Sheet1-Unnamed_3
Caption: used to define the set of SP genes associated with each tissue (STAR Methods; **Table S4**)
Genes (74): ADAMTSL2, ADGRV1, AGRP, ALKAL2, AMHR2, ARHGAP36, ARSF, ASTN1, BRINP2, C2orf66, C4B, C7, CARTPT, CBLN4, CCN3, CDH18, CDH22, CELA1, CELSR3, CHGB, CHRNA3, CHRNA7, CHRNB4, COL22A1, CYP2W1, DLK1, DNER, EPHA8, FLRT1, FNDC10, FNDC4, FSTL5, GCGR, GHRH, GML, GPR83, GRIK1, IGLON5, IL23R, INHA, INSRR, L1CAM, LINGO4, LRRC38, LRRN3, LUZP2, NKAIN1, NPTX2, NPY, NTRK1, NXPH1, PCDH15, PCSK2, PDGFD, PENK, QPCT, RAET1G, RARRES2, RTBDN, SCG2, SERPINA5, SHH, SHISA8, SLITRK4, TAFA3, TAFA4, TMEM130, TMIE, TNXB, UNC5A, UTS2, VSTM2A, WNT11, WNT8B

Column: NIHMS1523310-supplement-4.xlsx-Sheet1-Unnamed_4
Caption: used to define the set of SP genes associated with each tissue (STAR Methods; **Table S4**)
Genes (73): ADAMTSL2, ADGRV1, AGRP, ALKAL2, AMHR2, ARHGAP36, ARSF, ASTN1, BRINP2, C2orf66, C4B, C7, CARTPT, CBLN4, CDH18, CDH22, CELA1, CELSR3, CHGB, CHRNA3, CHRNA7, CHRNB4, COL22A1, CYP2W1, DLK1, DNER, EPHA8, FLRT1, FNDC10, FNDC4, FSTL5, GCGR, GHRH, GML, GPR83, GRIK1, IGLON5, IL23R, INHA, INSRR, L1CAM, LINGO4, LRRC38, LRRN3, LUZP2, NKAIN1, NPTX2, NPY, NTRK1, NXPH1, PCDH15, PCSK2, PDGFD, PENK, QPCT, RAET1G, RARRES2, RTBDN, SCG2, SERPINA5, SHH, SHISA8, SLITRK4, TAFA3, TAFA4, TMEM130, TMIE, TNXB, UNC5A, UTS2, VSTM2A, WNT11, WNT8B

Column: NIHMS1523310-supplement-4.xlsx-Sheet1-Unnamed_6
Caption: used to define the set of SP genes associated with each tissue (STAR Methods; **Table S4**)
Genes (99): ADAMTS8, ADCYAP1, ADGRE1, ADGRE2, ADGRE3, ADGRG3, BTLA, CCL11, CCL17, CCL19, CCL22, CCL7, CCR7, CD19, CD300E, CD300LB, CD5, CD6, CD7, CD79A, CD79B, CD80, CEACAM4, CHI3L1, CHI3L2, CHRDL2, CR1, CR2, CRLF2, CSF2RB, CSF3, CSF3R, CTLA4, CXCL10, CXCL11, CXCL13, CXCL5, FCGR3B, FCN1, FCRL2, FCRL3, FCRL4, FCRLA, GAL, HAPLN3, HTR3A, IFNG, IGSF6, IL10, IL11, IL21R, IL24, IL2RA, IL4I1, IL7R, ITGAX, JAML, LILRA5, LILRA6, LILRB1, LILRB2, LILRB3, LILRB4, LINGO3, LRRC25, MADCAM1, MMP1, MMP12, MMP25, MMP3, NFAM1, PI15, PILRA, PROK2, PTX3, SERPINA9, SIGLEC10, SIGLEC12, SIGLEC14, SIGLEC9, SIRPB1, SIRPB2, SIT1, SLAMF1, SLAMF8, SRGN, TLR10, TLR2, TLR8, TNC, TNFAIP6, TNFRSF10C, TNFRSF1B, TNFRSF4, TNFRSF8, TREM1, TREML2, VCAN, VIP

Column: NIHMS1523310-supplement-4.xlsx-Sheet1-Unnamed_7
Caption: used to define the set of SP genes associated with each tissue (STAR Methods; **Table S4**)
Genes (100): ADAMTS8, ADCYAP1, ADGRE1, ADGRE2, ADGRE3, ADGRG3, BTLA, CCL11, CCL17, CCL19, CCL22, CCL7, CCR7, CD19, CD300E, CD300LB, CD5, CD6, CD7, CD79A, CD79B, CD80, CEACAM4, CHI3L1, CHI3L2, CHRDL2, CR1, CR2, CRLF2, CSF2RB, CSF3, CSF3R, CTLA4, CXCL10, CXCL11, CXCL13, CXCL5, FCGR3B, FCN1, FCRL2, FCRL3, FCRL4, FCRLA, GAL, HAPLN3, HTR3A, IFNG, IGSF6, IL10, IL11, IL21R, IL24, IL2RA, IL4I1, IL7R, ITGAX, JAML, LILRA5, LILRA6, LILRB1, LILRB2, LILRB3, LILRB4, LINGO3, LRRC25, MADCAM1, MMP1, MMP12, MMP25, MMP3, NFAM1, PI15, PILRA, PROK2, PTX3, SERPINA9, SIGLEC10, SIGLEC12, SIGLEC14, SIGLEC5, SIGLEC9, SIRPB1, SIRPB2, SIT1, SLAMF1, SLAMF8, SRGN, TLR10, TLR2, TLR8, TNC, TNFAIP6, TNFRSF10C, TNFRSF1B, TNFRSF4, TNFRSF8, TREM1, TREML2, VCAN, VIP

Column: NIHMS1523310-supplement-4.xlsx-Sheet1-Unnamed_9
Caption: used to define the set of SP genes associated with each tissue (STAR Methods; **Table S4**)
Genes (76): ADAM8, ADGRG3, ASTL, AZU1, BPI, BST1, C19orf38, CAMP, CCL3, CCL3L3, CCL4L2, CCL7, CD177, CD300E, CD83, CEACAM21, CEACAM3, CEACAM4, CEACAM6, CEACAM8, CFP, CHIT1, CLEC11A, CSF3R, CST7, CTSG, CTSW, CXCL8, ELANE, EPX, EREG, FCAR, FCN1, FGFBP2, FOLR3, GNLY, GYPA, GYPE, HYAL3, ICOS, IFNG, IGLL1, IL18RAP, IL40, ITGA2B, ITGAM, LCN2, LILRA2, LILRA5, LILRB2, LILRB3, LTF, MMP25, MMP8, MMP9, MPO, NFAM1, NTNG2, OSCAR, OSM, PF4, PPBP, PROK2, PRRT4, PRSS57, RELT, RETN, RNASE2, SIRPB1, SPN, SRGN, TCN1, TREM1, TREML1, TREML2, VSTM1

Column: NIHMS1523310-supplement-4.xlsx-Sheet1-Unnamed_10
Caption: used to define the set of SP genes associated with each tissue (STAR Methods; **Table S4**)
Genes (77): ADAM8, ADGRG3, ASTL, AZU1, BPI, BST1, C19orf38, CAMP, CCL3, CCL3L3, CCL4L2, CCL7, CD177, CD300E, CD83, CEACAM21, CEACAM3, CEACAM4, CEACAM6, CEACAM8, CFP, CHIT1, CLEC11A, CSF3R, CST7, CTSG, CTSW, CXCL8, ELANE, EPX, EREG, FCAR, FCN1, FGFBP2, FOLR3, GNLY, GYPA, GYPE, HYAL3, ICOS, IFNG, IGLL1, IL18RAP, IL40, ITGA2B, ITGAM, LCN2, LILRA2, LILRA5, LILRB2, LILRB3, LTF, MMP25, MMP8, MMP9, MPO, NFAM1, NTNG2, OSCAR, OSM, PF4, PPBP, PROK2, PRRT4, PRSS57, RELT, RETN, RNASE2, SIGLEC5, SIRPB1, SPN, SRGN, TCN1, TREM1, TREML1, TREML2, VSTM1

Column: NIHMS1523310-supplement-4.xlsx-Sheet1-Unnamed_12; NIHMS1523310-supplement-4.xlsx-Sheet1-Unnamed_13
Caption: used to define the set of SP genes associated with each tissue (STAR Methods; **Table S4**)
Genes (36): APCDD1L, APOD, AZGP1, BTN1A1, C5orf46, CCL28, CHIT1, CLEC3A, CMA1, CST9, GLRA3, IL17B, IL22RA2, KIT, MATN4, MGP, MIA, MMP27, MUCL1, OBP2B, OPRPN, PIP, PNLIPRP3, PRSS51, PTHLH, SCGB1D2, SCGB2A2, SCGB3A1, SFRP1, SHISA2, SNORC, SPINK8, STC2, UGT2B11, VEGFD, VTCN1

Column: NIHMS1523310-supplement-4.xlsx-Sheet1-Unnamed_15; NIHMS1523310-supplement-4.xlsx-Sheet1-Unnamed_16
Caption: used to define the set of SP genes associated with each tissue (STAR Methods; **Table S4**)
Genes (372): ACP7, ADAM11, ADAM22, ADAM23, ADCYAP1, ADCYAP1R1, ADGRB1, ADGRB2, ADGRB3, ADGRL1, ADGRL3, AGT, ALK, ANOS1, APLP1, ARSF, ASTN1, ATRNL1, BCAN, BDNF, BRINP1, BRINP2, BRINP3, BTBD17, C11orf87, C1QL1, C1QL2, C1QL3, C1QTNF4, C3orf80, CA11, CA14, CACNA2D3, CADM2, CADM3, CADM4, CBLN2, CBLN4, CCK, CDH10, CDH12, CDH18, CDH20, CDH22, CDH4, CDH7, CDH8, CDH9, CELSR2, CELSR3, CGREF1, CHADL, CHI3L1, CHL1, CHRNA4, CHRNB2, CLEC19A, CLSTN2, CLSTN3, CNDP1, CNTFR, CNTN1, CNTN2, CNTN3, CNTN5, CNTNAP1, CNTNAP2, CNTNAP4, CNTNAP5, COL20A1, COL26A1, COL9A3, COLGALT2, CORT, CRB1, CRB2, CREG2, CRH, CRHR1, CRLF1, CRTAC1, CSMD1, CSPG5, CX3CL1, DCC, DKK3, DLL3, DNER, DRAXIN, DSCAM, DSCAML1, EDIL3, EFNB3, ELFN1, ELFN2, ENHO, EPHA4, EPHA5, EPHB1, EPHB6, FAM171A2, FAM171B, FAT3, FGFBP3, FJX1, FLRT1, FREM3, FSTL4, FSTL5, GABBR1, GABBR2, GABRA1, GABRA2, GABRA3, GABRA4, GABRA5, GABRB1, GABRB2, GABRB3, GABRD, GABRG1, GABRG2, GABRQ, GLP1R, GLRA2, GLRA3, GLRB, GLT1D1, GPC5, GPR158, GPR37, GPR37L1, GPR83, GPRC5B, GRIA1, GRIA2, GRIA3, GRIA4, GRID1, GRIK1, GRIK2, GRIK3, GRIK4, GRIK5, GRIN1, GRIN2A, GRIN2B, GRIN2C, GRIN2D, GRIN3A, GRM1, GRM2, GRM3, GRM4, GRM5, GRM7, GRM8, HAPLN2, HEPACAM, HHIPL1, HSD11B1L, HTR2C, HTR3B, IBSP, ICAM5, IDS, IGDCC3, IGLON5, IGSF11, IGSF21, IL17D, IL1RAPL1, ILDR2, IMPG1, ISLR2, KIAA0319, KIRREL3, KLK6, L1CAM, LAMP5, LGI1, LGI3, LHFPL1, LINGO1, LINGO3, LMTK3, LRFN1, LRFN2, LRIT2, LRP1B, LRP4, LRP8, LRRC3B, LRRC4, LRRC4B, LRRC4C, LRRC55, LRRN1, LRRN2, LRRN3, LRRTM1, LRRTM2, LRRTM3, LRRTM4, LSAMP, LUZP2, LY6G5C, LY6H, LYNX1, LYPD1, MAG, MARCHF4, MDGA2, MEGF10, MEGF11, METRN, MMP16, MMP17, MMP24, NCAM1, NCAM2, NCAN, NEGR1, NELL1, NELL2, NETO1, NFASC, NICOL1, NKAIN1, NLGN1, NLGN2, NLGN3, NLGN4X, NMB, NOG, NPTX1, NPTX2, NPY, NRCAM, NRN1, NRXN1, NRXN2, NRXN3, NTM, NTNG1, NTNG2, NTRK2, NTRK3, NXPH1, NXPH2, NXPH3, NXPH4, OLFM1, OLFM2, OLFM3, OMG, OPCML, PCDH10, PCDH11X, PCDH11Y, PCDH15, PCDH17, PCDH19, PCDH20, PCDH8, PCDH9, PCDHA1, PCDHA10, PCDHA11, PCDHA4, PCDHA5, PCDHA6, PCDHA7, PCDHB10, PCDHB2, PCDHB9, PCDHGA1, PCDHGA10, PCDHGA3, PCDHGA7, PCDHGA9, PCDHGB1, PCDHGB6, PCDHGC3, PCDHGC4, PCDHGC5, PCSK1, PCSK1N, PCSK2, PIANP, PLXNB3, PNOC, PODXL2, PRRT3, PTPRD, PTPRN, PTPRN2, PTPRR, PTPRT, PTPRZ1, RGMA, ROBO2, RS1, RSPO2, RTBDN, RTN4R, RTN4RL1, RTN4RL2, SCG2, SCG3, SCG5, SCN2B, SCN3B, SCRG1, SEMA6B, SERPINI1, SEZ6, SEZ6L, SEZ6L2, SHISA4, SHISA7, SHISA9, SHISAL1, SLC24A4, SLC39A10, SLC8A2, SLC8A3, SLIT1, SLITRK1, SLITRK2, SLITRK3, SLITRK4, SLITRK5, SMIM43, SMOC1, SORCS1, SORCS2, SORCS3, SPOCK1, SPOCK2, SPRN, SST, STRC, TAC1, TAFA1, TAFA2, TECTA, THY1, TLL2, TMEFF1, TMEFF2, TMEM130, TMEM132A, TMEM132D, TMEM132E, TMEM178A, TMEM178B, TMEM59L, TMIE, TNR, TPBGL, TREM2, TRIL, TYRO3, UGT8, UNC5A, UNC5D, VGF, VSTM2A, VSTM2L, WNT10B, WNT7A

Column: NIHMS1523310-supplement-4.xlsx-Sheet1-Unnamed_18; NIHMS1523310-supplement-4.xlsx-Sheet1-Unnamed_19
Caption: used to define the set of SP genes associated with each tissue (STAR Methods; **Table S4**)
Genes (69): ADAMTS19, ADAMTSL5, ALPP, ANGPT4, BMPR1B, BPIFA1, BPIFB1, C6orf15, CCN5, CD8B, CDH12, CHAD, CHIT1, CILP, COL14A1, COL21A1, COL3A1, CSF3, CTSV, CXCL1, CXCL3, DEFB1, DKK1, DKK2, EPO, ERN2, FOLR1, FZD10, GABRQ, GRIN3A, HPSE2, IBSP, IGF1, IGFBP5, IHH, IL19, ITGA11, LTF, MASP1, MMP11, MUC5B, MXRA5, NT5E, OGN, PAMR1, PCOLCE, PI16, PKHD1L1, PLXNA4, PROM1, SAA2, SCGB1D2, SCGB2A1, SCGB3A1, SDK1, SDK2, SERPINA3, SFRP1, SFRP4, SHISA6, SLPI, STC1, TFF3, THSD4, TMEM119, TMEM132C, TRH, WFDC2, WNT16

Column: NIHMS1523310-supplement-4.xlsx-Sheet1-Unnamed_21; NIHMS1523310-supplement-4.xlsx-Sheet1-Unnamed_22
Caption: used to define the set of SP genes associated with each tissue (STAR Methods; **Table S4**)
Genes (63): ADAMDEC1, AMN, BTNL3, BTNL8, CA4, CD177, CDH17, CDHR5, CEACAM1, CEACAM5, CEACAM6, CEACAM7, CES3, CLCA1, CLCA4, DHRS11, DHRS9, EFNA2, ERN2, FAM3D, FCGBP, FXYD3, GLRA2, GPA33, GPR15LG, GUCA2A, GUCA2B, GUCY2C, HAVCR1, HEPACAM2, HHLA2, IHH, IL22RA1, INSL5, ITLN1, KLK15, LEFTY1, LRRC19, LRRC26, LYPD8, MEP1A, MUC12, MUC13, MUC4, NXPE1, NXPE4, PIGR, PLA2G10, PLA2G2A, PYY, REG4, RETNLB, SLC39A5, SPINK4, TFF3, TMIGD1, TPSG1, TRABD2A, UGT1A10, UGT1A8, UGT2B17, VIP, ZG16

Column: NIHMS1523310-supplement-4.xlsx-Sheet1-Unnamed_24; NIHMS1523310-supplement-4.xlsx-Sheet1-Unnamed_25
Caption: used to define the set of SP genes associated with each tissue (STAR Methods; **Table S4**)
Genes (88): ACE, ACE2, ADGRG7, ALPI, AMN, APOA4, APOB, BTNL3, BTNL8, C1QTNF12, C6orf58, C8G, CCK, CCL15, CCL25, CDH17, CDHR2, CDHR5, CEACAM18, CEACAM20, CES3, CLCA1, CTSE, CYP2W1, DEFA5, DEFA6, DHRS11, DKK4, DMBT1, EFNA2, ENPP7, ERN2, FAM3B, GHRH, GPA33, GUCY2C, HHLA2, HTR3E, IHH, IL22RA1, ITLN2, LCN15, LHB, LRRC19, MALRD1, MEP1A, MEP1B, MTTP, MUC13, MUC17, MUC3A, MUC6, NPC1L1, OLFM4, PIGR, PLA2G12B, PRAP1, PTPRH, R3HDML, REG1A, REG1B, REG3A, REG4, SCT, SCTR, SFRP5, SLC39A4, SLC39A5, SMIM24, SOWAHA, SPINK4, SST, TFF2, TMEM132E, TMEM139, TMEM92, TNFRSF11A, TPSG1, TREH, UCN3, UGT1A1, UGT1A10, UGT2A3, UGT2B17, UNC5D, VNN1, WNT3, XPNPEP2

Column: NIHMS1523310-supplement-4.xlsx-Sheet1-Unnamed_27; NIHMS1523310-supplement-4.xlsx-Sheet1-Unnamed_28
Caption: used to define the set of SP genes associated with each tissue (STAR Methods; **Table S4**)
Genes (40): ADAMTS19, ADAMTS7, ADAMTSL1, ASPN, C1QTNF6, CDH13, CEMIP, CHRDL2, CPXM1, EPO, FREM1, GAS1, GNLY, IGFBP1, IHH, IL11, IL17C, INHBA, ITGA11, LEFTY2, LINGO2, MMP10, MMP11, MMP26, MMP3, MOXD1, PAEP, PAMR1, PCDHB7, RAMP1, RSPO1, RSPO3, SFRP4, SHISAL1, SLITRK3, SPON2, TMEM158, TRH, WNT2, WNT5A

Column: NIHMS1523310-supplement-4.xlsx-Sheet1-Unnamed_30
Caption: used to define the set of SP genes associated with each tissue (STAR Methods; **Table S4**)
Genes (58): ADAM28, ADAM7, ADGRG2, AGRP, ARSF, ARSG, ASIP, CAMP, CBLN4, CCN6, CD52, CES5A, CLPSL1, CLPSL2, COL28A1, COL2A1, CPXM2, DEFB131A, DEFB132, ECM1, EDDM3A, EMILIN3, ENAM, ENPP5, EPCIP, EPPIN, FCGR1A, FREM1, GDF9, IFNE, ITGA2B, LCN10, LCN12, LCN6, LCN8, LIPI, LRCOL1, MUC15, NKAIN1, NPC2, OVCH2, PEBP4, PKHD1, PLA1A, PXDNL, QPCT, REG3G, ROS1, SCGB2A1, SERPINF2, SMIM24, SPINK13, SPINK2, STRC, TAS1R3, THSD7B, TMT1B, WFDC10B

Column: NIHMS1523310-supplement-4.xlsx-Sheet1-Unnamed_31
Caption: used to define the set of SP genes associated with each tissue (STAR Methods; **Table S4**)
Genes (60): ADAM28, ADAM7, ADGRG2, AGRP, ARSF, ARSG, ASIP, CAMP, CBLN4, CCN6, CD52, CES5A, CLPSL1, CLPSL2, COL28A1, COL2A1, CPXM2, DEFB131A, DEFB132, ECM1, EDDM3A, EMILIN3, ENAM, ENPP5, EPCIP, EPPIN, FCGR1A, FREM1, GDF9, IFNE, ITGA2B, LCN10, LCN12, LCN6, LCN8, LIPI, LRCOL1, MIA2, MUC15, NKAIN1, NPC2, OVCH2, PEBP4, PKHD1, PLA1A, PRSS50, PXDNL, QPCT, REG3G, ROS1, SCGB2A1, SERPINF2, SMIM24, SPINK13, SPINK2, STRC, TAS1R3, THSD7B, TMT1B, WFDC10B

Column: NIHMS1523310-supplement-4.xlsx-Sheet1-Unnamed_33; NIHMS1523310-supplement-4.xlsx-Sheet1-Unnamed_34
Caption: used to define the set of SP genes associated with each tissue (STAR Methods; **Table S4**)
Genes (68): A2ML1, ADGRF1, ADGRF4, ARSF, BPIFB2, C1QTNF3, CD1A, CEACAM6, CLCA2, CLCA4, DEFB4A, DKK4, DSC2, DSC3, DSG3, ECM1, EDN2, ENDOU, EPGN, EPHA2, FGFBP1, FZD10, GPR15LG, HEPHL1, IGFL1, IL12A, IL1RN, IL20RB, IL22RA1, KLK10, KLK11, KLK12, KLK13, KLK6, KLK7, KLK8, LY6D, LYPD2, LYPD3, MPZL2, MUC21, MUC22, NECTIN1, NECTIN4, NMU, PGLYRP3, PGLYRP4, PI3, PLA2G2C, PLA2G3, PRSS22, PRSS27, RAET1E, RAET1G, RAET1L, RNASE7, SBSN, SDC1, SERPINB2, SLURP1, SPINK5, SPINK7, SUSD4, TACSTD2, TMEM154, UGT1A7, UPK3B, VSIG10L

Column: NIHMS1523310-supplement-4.xlsx-Sheet1-Unnamed_36; NIHMS1523310-supplement-4.xlsx-Sheet1-Unnamed_37
Caption: used to define the set of SP genes associated with each tissue (STAR Methods; **Table S4**)
Genes (48): ADCYAP1R1, AGR3, ALPG, C6, CD164L2, CDH12, CDH22, CDHR3, CDHR4, CES4A, CHRNA9, CRISP3, CRTAC1, DEFB124, ERBB4, ERP27, FOLR1, GRIN3B, IL5RA, IMPG2, KLK6, KLK8, LAMC2, LGR5, LGR6, LYPD1, MEGF11, MSLN, NELL2, NPR1, OVGP1, PKHD1L1, PNOC, PRSS33, PTPRT, RLN2, RSPO1, SFRP4, SLITRK5, TMED6, TMEM190, TMEM67, UMODL1, VTCN1, VWA2, VWA3A, VWA7, VWCE

Column: NIHMS1523310-supplement-4.xlsx-Sheet1-Unnamed_39; NIHMS1523310-supplement-4.xlsx-Sheet1-Unnamed_40
Caption: used to define the set of SP genes associated with each tissue (STAR Methods; **Table S4**)
Genes (76): ACE2, ADAMTS14, ADAMTS16, ADCYAP1, ALKAL1, CA9, CCL20, CCL3L3, CEACAM6, CES1, CHRDL2, CILP2, CLCF1, CNTNAP5, COL10A1, COL3A1, COLEC11, COMP, CPA3, CPXM1, CRLF2, CRP, CTHRC1, CXCL6, DEFB4A, DUOX2, ERN2, F2RL2, F5, FAM180A, FGF19, FGF5, FGF7, FNDC1, GPHA2, GREM1, GREM2, HABP2, HHLA2, HS3ST1, IL11, INHBA, ITGBL1, KERA, LCN2, LIF, LRRC19, LUM, LYPD6, LYPD6B, MFAP2, MMP1, MMP19, MMP2, MMP7, MUC3A, MUC5B, OLFML2B, PODN, SERPINA4, SERPINE1, SFRP2, SPON1, SPP1, TCN1, THBS2, TNFAIP6, TPSAB1, TPSB2, TSLP, UGT1A8, UGT2A3, UGT2B15, VNN1, WNT7A, ZPLD1

Column: NIHMS1523310-supplement-4.xlsx-Sheet1-Unnamed_42; NIHMS1523310-supplement-4.xlsx-Sheet1-Unnamed_43
Caption: used to define the set of SP genes associated with each tissue (STAR Methods; **Table S4**)
Genes (24): BMP10, CASQ2, CDH2, CHRNE, DAND5, DHRS7C, DKK3, FGF18, GLP1R, GRM1, HJV, HRC, MYZAP, NPPA, PLA2G5, PXDNL, SCN2B, SGCA, SLC8A1, SRL, THBS4, TMEM182, TYRP1, VWC2

Column: NIHMS1523310-supplement-4.xlsx-Sheet1-Unnamed_45; NIHMS1523310-supplement-4.xlsx-Sheet1-Unnamed_46
Caption: used to define the set of SP genes associated with each tissue (STAR Methods; **Table S4**)
Genes (72): ACE2, ADGRF1, AMN, ARSF, ARSL, CA12, CALCR, CDH16, CDH6, CDH9, CDHR5, CLEC18A, CLEC18B, CLEC18C, CLTRN, CUBN, DEFB1, DPEP1, EGF, ENAM, ENPP6, EPCIP, ESM1, FAM24B, FCAMR, FREM2, FXYD4, GCGR, GDF3, GGH, GPC5, HAVCR1, IL17RB, INSRR, KCP, KL, KNG1, LRP2, LRRC19, LYG1, NELL1, NPHS1, NPR3, NXPH2, OTOGL, PCSK1N, PKHD1, PLA2G12B, PM20D1, PROZ, PTH1R, REN, SHISA3, SLC39A5, SMIM24, SOST, SPP1, SSC4D, TMEM132E, TMEM139, TMEM207, TMEM213, TMEM52B, TRABD2B, UGT1A6, UGT1A9, UGT2A1, UGT2A3, UGT2B7, UGT3A1, UMOD, XPNPEP2

Column: NIHMS1523310-supplement-4.xlsx-Sheet1-Unnamed_48
Caption: used to define the set of SP genes associated with each tissue (STAR Methods; **Table S4**)
Genes (174): A1BG, ADGRG7, AFM, AFP, AGT, AHSG, ALB, AMBP, ANG, ANGPTL3, ANGPTL6, ANGPTL8, APCS, APOA1, APOA2, APOA5, APOB, APOC1, APOC2, APOC3, APOC4, APOF, APOH, ARSL, ART4, AZGP1, BCHE, C2, C4A, C4B, C4BPA, C4BPB, C5, C6, C8A, C8B, C8G, C9, CCL16, CDHR5, CES1, CETP, CFB, CFH, CFHR1, CFHR2, CFHR3, CFHR4, CFHR5, CFI, CNDP1, COLEC10, CP, CPB2, CPN1, CPN2, CRHBP, CRP, CXCL2, DNASE1L3, ELFN1, ENTPD5, EPO, F10, F11, F12, F13B, F2, F5, F7, F9, FCN2, FCN3, FETUB, FGA, FGB, FGF21, FGG, FGL1, GC, GCGR, GDF2, GHR, GPLD1, HABP2, HAMP, HGFAC, HJV, HP, HPR, HPX, HRG, HSD17B13, HSD17B6, HYAL1, IGFALS, IGFBP1, IL1RAP, IL27, INHBC, INHBE, ITIH1, ITIH2, ITIH3, ITIH4, KLKB1, KNG1, LBP, LEAP2, LECT2, LIPC, LPA, LRG1, MASP2, MBL2, MST1, MTTP, NPW, OIT3, ORM1, ORM2, OXT, PCSK6, PCSK9, PGLYRP2, PLA2G12B, PLG, PLGLB1, PLGLB2, PON1, PON3, PRAP1, PRG4, PROC, PROS1, PROZ, PZP, RBP4, RELN, RNASE4, SAA1, SAA2, SAA4, SERPINA1, SERPINA10, SERPINA11, SERPINA3, SERPINA4, SERPINA5, SERPINA6, SERPINA7, SERPINC1, SERPIND1, SERPINF2, SHBG, SLC39A5, SPP2, TF, THPO, TMT1B, TTR, UGT1A1, UGT1A4, UGT1A6, UGT1A9, UGT2A1, UGT2B10, UGT2B15, UGT2B4, UGT2B7, UGT3A1, USH2A, VNN1, VTN

Column: NIHMS1523310-supplement-4.xlsx-Sheet1-Unnamed_49
Caption: used to define the set of SP genes associated with each tissue (STAR Methods; **Table S4**)
Genes (175): A1BG, ADGRG7, AFM, AFP, AGT, AHSG, ALB, AMBP, ANG, ANGPTL3, ANGPTL6, ANGPTL8, APCS, APOA1, APOA2, APOA5, APOB, APOC1, APOC2, APOC3, APOC4, APOF, APOH, ARSL, ART4, AZGP1, BCHE, C2, C4A, C4B, C4BPA, C4BPB, C5, C6, C8A, C8B, C8G, C9, CCL16, CDHR5, CES1, CETP, CFB, CFH, CFHR1, CFHR2, CFHR3, CFHR4, CFHR5, CFI, CNDP1, COLEC10, CP, CPB2, CPN1, CPN2, CRHBP, CRP, CXCL2, DNASE1L3, ELFN1, ENTPD5, EPO, F10, F11, F12, F13B, F2, F5, F7, F9, FCN2, FCN3, FETUB, FGA, FGB, FGF21, FGG, FGL1, GC, GCGR, GDF2, GHR, GPLD1, HABP2, HAMP, HGFAC, HJV, HP, HPR, HPX, HRG, HSD17B13, HSD17B6, HYAL1, IGFALS, IGFBP1, IL1RAP, IL27, INHBC, INHBE, ITIH1, ITIH2, ITIH3, ITIH4, KLKB1, KNG1, LBP, LEAP2, LECT2, LIPC, LPA, LRG1, MASP2, MBL2, MST1, MTTP, NPW, OIT3, ORM1, ORM2, OXT, PCSK6, PCSK9, PGLYRP2, PLA2G12B, PLG, PLGLB1, PLGLB2, PON1, PON3, PRAP1, PRG4, PROC, PROS1, PROZ, PZP, RBP4, RELN, RNASE4, SAA1, SAA2, SAA4, SERPINA1, SERPINA10, SERPINA11, SERPINA3, SERPINA4, SERPINA5, SERPINA6, SERPINA7, SERPINC1, SERPIND1, SERPINF2, SHBG, SLC39A5, SPP2, TF, THPO, TMT1B, TTR, UGT1A1, UGT1A3, UGT1A4, UGT1A6, UGT1A9, UGT2A1, UGT2B10, UGT2B15, UGT2B4, UGT2B7, UGT3A1, USH2A, VNN1, VTN

Column: NIHMS1523310-supplement-4.xlsx-Sheet1-Unnamed_51
Caption: used to define the set of SP genes associated with each tissue (STAR Methods; **Table S4**)
Genes (91): ACP5, ADAMTS8, ADGRF5, AGER, ALPL, ANOS1, BPIFA1, C16orf89, C2, C4BPA, CACNA2D2, CALCRL, CCL18, CD101, CD300C, CD300LF, CEACAM6, CES1, CHIA, CHIT1, CLEC14A, CNTN6, COL6A5, COL6A6, CRTAC1, CSF2, CXCL17, ELAPOR2, FBN3, FCN3, FGFR4, FOLR1, GDF10, GPIHBP1, GRP, HHIP, HLA-C, HLA-DMA, HLA-DQA1, HLA-DQB2, HLA-DRA, HLA-DRB1, HLA-DRB5, HMCN1, HTR3C, ITGAE, ITGB6, LAMP3, LGI3, LILRB3, LRRN4, MATN3, MMP13, MRC1, MSLN, MUC1, NAPSA, NDNF, NOTCH4, NPNT, OSCAR, OVCH1, PCDHA12, PCSK9, PEBP4, PLA2G3, RAMP3, ROS1, RS1, RSPO4, SCGB1A1, SCGB3A1, SCGB3A2, SCTR, SFTA2, SFTPA1, SFTPA2, SFTPB, SFTPD, SOSTDC1, SPN, SPOCK2, SUSD2, TLR8, TPSD1, TREM1, TREM2, UPK3B, VEGFD, VIPR1, WIF1

Column: NIHMS1523310-supplement-4.xlsx-Sheet1-Unnamed_52
Caption: used to define the set of SP genes associated with each tissue (STAR Methods; **Table S4**)
Genes (92): ACP5, ADAMTS8, ADGRF5, AGER, ALPL, ANOS1, BPIFA1, C16orf89, C2, C4BPA, CACNA2D2, CALCRL, CCL18, CD101, CD300C, CD300LF, CEACAM6, CES1, CHIA, CHIT1, CLEC14A, CNTN6, COL6A5, COL6A6, CRTAC1, CSF2, CXCL17, ELAPOR2, FBN3, FCN3, FGFR4, FOLR1, GDF10, GPIHBP1, GRP, HHIP, HLA-C, HLA-DMA, HLA-DQA1, HLA-DQB2, HLA-DRA, HLA-DRB1, HLA-DRB5, HMCN1, HTR3C, ITGAE, ITGB6, LAMP3, LGI3, LILRB3, LOC102724197, LRRN4, MATN3, MMP13, MRC1, MSLN, MUC1, NAPSA, NDNF, NOTCH4, NPNT, OSCAR, OVCH1, PCDHA12, PCSK9, PEBP4, PLA2G3, RAMP3, ROS1, RS1, RSPO4, SCGB1A1, SCGB3A1, SCGB3A2, SCTR, SFTA2, SFTPA1, SFTPA2, SFTPB, SFTPD, SOSTDC1, SPN, SPOCK2, SUSD2, TLR8, TPSD1, TREM1, TREM2, UPK3B, VEGFD, VIPR1, WIF1

Column: NIHMS1523310-supplement-4.xlsx-Sheet1-Unnamed_54; NIHMS1523310-supplement-4.xlsx-Sheet1-Unnamed_55
Caption: used to define the set of SP genes associated with each tissue (STAR Methods; **Table S4**)
Genes (93): ADGRG5, BTLA, CCL17, CCL19, CCL21, CCR7, CD180, CD19, CD2, CD22, CD247, CD27, CD28, CD3D, CD3E, CD3G, CD48, CD5, CD6, CD7, CD79A, CD79B, CD80, CD84, CD8B, CD96, CETP, CHIT1, COL19A1, CR2, CRTAM, CTLA4, CXCL13, CXCL9, FCAMR, FCMR, FCRL1, FCRL2, FCRL3, FCRL4, FCRL5, FCRLA, FDCSP, FLT3, GP1BA, GP5, GZMB, GZMK, GZMM, HAPLN3, HLA-DOB, HLA-DQB1, HLA-DRA, HLA-F, HTR3A, ICOS, IFNG, IL12RB1, IL21R, IL24, IL2RA, IL2RG, IL7R, ITGAL, LAIR1, LAIR2, LILRB1, LILRB4, LTA, LY86, LY9, MICB, MMP9, NCR3, NPHS1, PDCD1, PLA2G2D, PNOC, PTCRA, SELL, SERPINA9, SIRPG, SIT1, SLAMF1, SLAMF6, TIGIT, TIMD4, TLR10, TMIGD2, TNFRSF9, TREML1, TREML2, VPREB3
